Paper: PMC7403317 (part 1 of 10)
Source: Rummagene, which extracts columns of genes from supplementary tables. Genes are given as human symbols even where the study used another organism, and not in the table's order.

Column: 41598_2020_69905_MOESM6_ESM.xlsx-4_1-Unnamed_6
Caption: TNFa, FOSB, BLC2A1, DNML1, and KLF6 were deregulated in AC009283.1 knockdown cells (Supplementary data **4.1**)  Supplementary Data 4
Genes (115): ACLY, ALG9, ANGPTL5, AP1S2, ARRB2, ATG4C, ATP5MGL, BBS10, BCL2A1, BTNL2, CACNG2, CHRNB3, CHST9, CLEC3A, CLINT1, COX7A2, COX7A2L, CST5, CYB561, DDIT4, DERL1, DNM1L, EML4, EN1, F11, FOSB, FTHL17, GALNT7, GANAB, GFRA1, GOLM2, GRK4, GRP, GSKIP, GTF2H1, HAX1, HEXA, HIGD2A, IFNA2, IRAK3, KDELR2, KDM5C, KLF6, KLRF2, KRTAP5-1, KRTAP6-3, KRTAP9-2, LASP1NB, LMAN2, LRFN3, MAFA, MAGEH1, MAP3K19, MED26, MFSD2A, MTHFD1, MUCL3, NANS, NBEAL2, NDUFA9, NOTCH3, NPTN, OR10H2, OR4C3, OR4F15, OS9, PCDHB3, POP5, PPARGC1B, PPID, PRB2, PRKCSH, PRTG, PTGER3, PYCR1, RAB29, RAB5B, RAET1L, RBM26, RNF121, RPN1, RRAGA, S100G, SCN5A, SCN9A, SEC61B, SHANK1, SIRT5, SPATA6, SPRYD7, SRP72, STAP2, STARD6, SYT7, SYTL4, TAB2, TAS2R9, TENT2, TLCD1, TMC7, TMCC1, TNF, TRPV6, TSR3, TXLNA, ULBP2, UTP3, VPS39, WDR75, XKR3, YME1L1, ZBTB22, ZBTB7B, ZNF35, ZNF571

Column: 41598_2020_69905_MOESM5_ESM.xlsx-3_1-Supplementary_table_3_1_Co-expression_patterns_of_four_lncRNAs_RNAs_up-regulated_with_mRNAs_in_Luminal_A_Coefficient_is_correlation_Pearson
Caption: MIR205HG and PCAT18 in both cohorts (R > 0.3 p-value < 0.05) (Supplementary data **3.1**)  Supplementary Data 3
Genes (1230): AAAS, AARD, ABAT, ABCB7, ABCC11, ABCF3, ABHD10, ABHD14A, ABHD3, ABITRAM, ACAA1, ACAD10, ACADM, ACIN1, ACOT4, ACOX2, ACP1, ACP5, ACP6, ACSM1, ACTR8, ACY1, ACYP2, ADHFE1, ADPGK, AFAP1L1, AGAP5, AGAP9, AGBL2, AGTRAP, AK3, AKAP10, AKAP5, AKAP8, AKAP9, AKR1A1, ALAD, ALCAM, ALDH6A1, ALG14, ALG2, ALKBH1, ALPK1, ANAPC16, ANG, ANK3, ANKAR, ANKRA2, ANKRD10, ANKRD13C, ANKRD26, ANKRD42, ANKRD49, ANKRD9, ANKS3, ANP32D, ANTKMT, APBB2, APEH, APH1B, APOOL, APPL1, APTX, AR, ARHGAP18, ARHGDIB, ARHGEF3, ARHGEF38, ARID4A, ARL1, ARL6, ARL6IP5, ARMCX5, ARPC5L, ARPP19, ARRDC1, AS3MT, ASAH1, ASB3, ASPSCR1, ATG16L1, ATOSA, ATP7A, ATP7B, ATPAF1, ATRAID, AUP1, AZGP1, BAP1, BAZ2B, BBS4, BBS5, BBX, BCAP29, BCAS4, BCCIP, BCKDHB, BEX4, BIK, BIRC2, BLOC1S2, BMI1, BNIP1, BNIP3L, BOLA1, BRAP, BRWD1, BTD, BTF3, BTG2, BTRC, C11orf58, C12orf57, C14orf119, C1orf21, C1orf53, C2CD5, C3orf52, C3orf62, C4orf33, C5, C9orf152, C9orf43, C9orf85, CA12, CABCOCO1, CABYR, CACNA1D, CACNA1F, CADM4, CAPN7, CAPN8, CARF, CAT, CBR4, CBY1, CC2D2A, CCAR1, CCDC12, CCDC124, CCDC125, CCDC126, CCDC15, CCDC160, CCDC170, CCDC18, CCDC186, CCDC24, CCDC25, CCDC30, CCDC32, CCDC40, CCDC66, CCDC7, CCDC71, CCNG2, CCNL1, CCP110, CCPG1, CD46, CD63, CDC37L1, CDC50B, CDH7, CDK17, CDK5RAP2, CDK7, CDON, CEP19, CEP20, CEP290, CEP63, CEP70, CEP78, CETN3, CFAP298, CFAP68, CFAP92, CFB, CHCHD1, CHDH, CHMP5, CHP1, CHPT1, CHURC1, CIAO2A, CIB1, CIMAP1B, CIMAP3, CIPC, CIRSR, CLASP2, CLBA1, CLDN12, CLHC1, CLK4, CLMN, CLPX, CMYA5, CNTRL, COA5, COA8, COBL, COG7, COMMD3, COMMD4, COMMD8, COPS2, COQ4, COQ5, COQ6, COQ7, CORO2A, COX15, COX5B, COX6A1, COX7A1, COX7C, COXFA4L3, CPEB2, CPEB3, CPT1B, CPT2, CRACDL, CRAT, CRBN, CREB3, CREBZF, CRIP1, CRYZL1, CSNK1G1, CSTF2T, CTBS, CTNND1, CUEDC2, CUL4A, CWF19L2, CYB561D2, CYB5A, CYB5D1, CYB5D2, CYBRD1, CYP20A1, CYP2R1, CYP4X1, CYP4Z1, D2HGDH, DBNDD2, DBT, DCAF17, DCDC1, DCTN6, DDX31, DDX50, DEGS2, DELE1, DENND11, DENND1B, DENND6B, DGKD, DGLUCY, DHRS12, DHRS4L2, DHX32, DIMT1, DIO1, DMAC1, DMAC2L, DNAAF1, DNAAF11, DNAAF8, DNAH7, DNAI4, DNAI7, DNAJB12, DNAJC1, DNAJC12, DNAJC16, DNAJC17, DNAJC19, DNAJC27, DNAL1, DNASE2B, DNMBP, DOC2A, DOK1, DOLK, DORIP1, DPCD, DPM2, DPP8, DPY30, DRAM2, DRC9, DTD2, DTWD1, DTWD2, DUSP11, DYNC1I2, DYNC2LI1, DYNLRB2, EARS2, EBLN2, ECD, ECH1, ECHDC2, ECHS1, ECI2, ECT2L, EDEM2, EDF1, EEF2K, EFCAB12, EFCAB6, EFCAB7, EFHC2, EIF2B5, EIF4E3, EIPR1, ELMOD3, ELOF1, ELP2, EMC4, EML2, ENDOG, ENOSF1, ENTPD5, EPB41L4A, EPHX2, EPM2AIP1, EPN2, ERCC1, ERCC4, ERCC6, ERG28, ERI2, ERLEC1, ERP29, ESCO1, ESM1, ESRRG, ETAA1, ETFDH, ETHE1, ETNK1, EXD2, EXOC6, EXOSC1, EXOSC3, FAH, FAHD1, FAM110C, FAM111A, FAM114A1, FAM120A, FAM120AOS, FAM133B, FAM149B1, FAM161B, FAM162A, FAM221A, FAM221B, FAM227B, FAM228B, FAM241A, FAM47C, FANCF, FANK1, FASTKD1, FBP1, FBXO27, FBXO36, FBXO8, FBXW2, FDX1, FEZ2, FGD3, FGD6, FHIT, FKBP2, FLRT3, FMO5, FOXA1, FOXL2, FOXP1, FRA10AC1, FUCA1, FUNDC1, FUZ, FXR1, FYB2, GALNT18, GALNT5, GALNT7, GAMT, GASK1B, GATAD1, GATD3, GATM, GCC2, GCFC2, GCLC, GDE1, GEMIN6, GEMIN7, GEMIN8, GGA1, GIGYF2, GIN1, GJC3, GK, GK5, GKAP1, GLCE, GLE1, GLT8D1, GLUD1, GLUD2, GMPR2, GNA14, GNG5, GNPTG, GOLGA1, GOLGA2, GOLGA4, GOLGA5, GOLGB1, GOLPH3L, GOT1, GP2, GPALPP1, GPD1L, GPN2, GPR160, GPR32, GPX1, GRAMD1C, GRHPR, GRTP1, GSAP, GSDMD, GSS, GSTO2, GSTZ1, GTF2A2, GTF2F1, GTF2IRD2, GTF2IRD2B, GTF3C5, GTPBP10, H1-0, H2BC18, HACL1, HAT1, HAUS4, HBP1, HDHD2, HEMK1, HEXIM1, HHAT, HIGD1A, HIGD2A, HK1, HLCS, HMGN5, HNMT, HOOK1, HOOK2, HPN, HPS4, HSBP1L1, HSCB, HSD17B4, HSD17B7, HSD3B7, HSPB2, HYI, HYKK, ICA1, ICE2, IDH1, IDUA, IFNGR2, IFT140, IFT22, IFT38, IFT43, IFT54, IFT57, IFT74, IFT88, IGBP1, IGSF21, IKBKB, IKZF5, IL17RC, IL6ST, IMMT, IMP3, IMPACT, ING2, INIP, INO80B, INO80E, INSR, INTS12, INTS6, INTU, IQCH, IQCK, IQGAP2, ISCA2, ISCU, ISY1, ITGAM, ITGB6, ITPR2, ITPRID2, JDP2, JHY, JKAMP, JMJD8, KANSL3, KATNBL1, KCNS3, KCTD1, KDM4A, KDM4B, KIAA0319L, KIAA0586, KIAA0753, KIF13B, KIF27, KIF9, KLHDC1, KLHDC2, KLHL9, KRABD5, KRCC1, KRTCAP3, LACTB2, LAMB2, LARP7, LCA5L, LDLRAD1, LDLRAD3, LEAP2, LEKR1, LEO1, LIAS, LIAT1, LIMCH1, LIMD1, LIN52, LIPA, LIPH, LMAN2L, LMF1, LMNTD2, LMX1B, LPAR6, LRGUK, LRIG1, LRRC27, LRRC31, LRRC46, LRRC4B, LRRC56, LRRFIP2, LRSAM1, LSM3, LTF, LYPD6, LYPLA1, LYSET, LZTFL1, MACIR, MAGEF1, MAGI1, MAGOHB, MAN1B1, MANSC1, MAP3K13, MAPDA, MAPKAPK3, MARK3, MAST4, MCC, MCCC1, MCEE, MCMDC2, MED11, MED12L, MED13L, MEGF9, METTL15, METTL21A, METTL25, METTL25B, MFAP1, MIMS1, MIOS, MIS18BP1, MISO1, MIX23, MLH1, MLH3, MLLT3, MLPH, MLST8, MMAB, MOB1B, MORN1, MOSMO, MPDU1, MPG, MPPE1, MR1, MRPL16, MRPL3, MRPL30, MRPL33, MRPL34, MRPL35, MRPL44, MRPL47, MRPL54, MRPL55, MRPS31, MRPS34, MRRF, MST1, MTERF2, MTF2, MTFMT, MTFR1L, MTHFR, MTHFS, MTUS1, MUC1, MYCBP, MYG1, MYNN, MYO5C, MYSM1, N4BP2L2, NAA38, NANS, NAT1, NAT2, NCEH1, NCKAP5, NCOR1, NDUFA2, NDUFA5, NDUFA7, NDUFAF1, NDUFB4, NDUFB5, NDUFC1, NDUFV2, NEBL, NECAB3, NEDD1, NEIL1, NEK11, NEK4, NEK5, NEK9, NFATC2IP, NFU1, NGLY1, NHLRC3, NIBAN1, NICN1, NIT2, NKX2-4, NME3, NME5, NMRAL1, NOL8, NOSTRIN, NOXA1, NPAS2, NPFFR2, NPHP3, NPRL2, NR2F2, NRDE2, NSA2, NSMCE1, NSUN7, NTN4, NUBP1, NUCB2, NUDT12, NUDT16, NUDT16L1, NUDT2, NUDT6, OFD1, OGFOD2, OMA1, ORAI3, ORC2, OSBPL1A, OSCP1, OTUD6A, OXNAD1, OXSM, P2RX4, P4HTM, PAGR1, PAK1, PAOX, PARD3, PARP3, PBLD, PCBD1, PCBD2, PCGF5, PCGF6, PCM1, PCMTD1, PCP2, PCSK4, PDCD10, PDCL, PDE4A, PDE6B, PDE8A, PDHB, PDHX, PDXDC1, PEBP1, PEX2, PEX5L, PFDN1, PFKFB1, PFKL, PGPEP1, PHC3, PHF7, PHKG2, PHOSPHO2, PHPT1, PHYHD1, PIERCE1, PIERCE2, PIGB, PIGBOS1, PIGH, PIGL, PIGQ, PIGT, PIGV, PIGX, PIGZ, PIK3C2A, PIK3CB, PIP5KL1, PJVK, PKNOX1, PLAT, PLEKHA7, PLGRKT, PLK2, PMM1, PMPCB, PNPLA4, POC1B, POLB, POLI, POLR2M, POLR3E, PON2, PPCS, PPIF, PPIG, PPIL6, PPM1A, PPP1R36, PPP1R3B, PPP1R7, PPP2R5A, PPP4R2, PRKAA2, PRKACB, PROCR, PRPF19, PRPF39, PRR15, PSD4, PSMA3, PSMD10, PSMD6, PSMG2, PTAR1, PTGR2, PTPRM, PTPRT, PTRH1, PUS10, PXK, PXMP4, PXYLP1, PYCARD, PYDC1, QNG1, QPCTL, RAB13, RAB2B, RAB3GAP1, RABEP1, RABEPK, RABL2A, RABL3, RAD18, RAD50, RANGRF, RARB, RARS1, RASA1, RASSF10, RBKS, RBM18, RBM25, RBM43, RBM45, RBM5, RBP4, RCOR3, REEP6, REL, REPS2, RETSAT, RFC1, RFT1, RHBDL1, RHBDL2, RHOC, RHOT1, RIC8B, RLIG1, RMDN3, RNASEH2B, RNF170, RNF181, RNF2, RNF7, RNMT, RPA3, RPAP2, RPF1, RPL14, RPL15, RPL24, RPL26, RPL36, RPP14, RPS19BP1, RRAGA, RSL24D1, RSPH1, RSRC1, RSRC2, RTF1, RUFY2, RUSF1, RWDD2B, RWDD3, RWDD4, SAMD15, SAR1B, SARAF, SAXO6, SCAF11, SCP2, SCRN3, SCUBE2, SDHB, SEC14L2, SEC24C, SEC62, SENP2, SEPSECS, SERHL2, SERP1, SERPINA11, SERPINI1, SET, SETD2, SETMAR, SFMBT1, SFXN5, SGMS1, SGSH, SH3RF1, SHQ1, SHROOM1, SIDT1, SIL1, SIN3A, SIX5, SLAIN2, SLC12A8, SLC22A4, SLC24A1, SLC25A12, SLC25A16, SLC25A29, SLC25A35, SLC25A40, SLC25A45, SLC35A1, SLC37A2, SLC44A3, SLC49A3, SLC7A4, SLIRP, SLMAP, SLTM, SMARCA2, SMIM19, SMIM22, SMIM7, SNAP23, SNAP29, SNAPC2, SNRNP35, SNW1, SNX1, SNX25, SOAT1, SOWAHA, SOWAHC, SPA17, SPAG1, SPAG17, SPAG7, SPART, SPATA17, SPATA4, SPATA6L, SPCS1, SPG11, SPICE1, SPR, SPRYD7, SPSB3, SRBD1, SREK1, SREK1IP1, SRR, SRSF11, SRSF5, SS18, SS18L2, ST8SIA6, STAM2, STK36, STOML2, STON2, STRADB, STX17, STXBP3, STYXL1, SUCLG2, SUDS3, SULT1A1, SULT1A2, SUOX, SUPV3L1, SWSAP1, SYF2, SYNC, SYNE4, SYPL1, SYTL2, TAB3, TADA2B, TAPT1, TARBP2, TASOR, TBC1D12, TBC1D2, TCAIM, TCEA1, TCEA2, TCEA3, TCEAL6, TCEAL8, TCTN1, TDRD3, TDRD5, TECPR2, TEKT3, TEX264, TFAM, TFDP2, TGOLN2, THAP4, THG1L, THNSL2, THOC7, TIMM23, TIMM9, TLK1, TLR3, TM2D1, TMA7, TMC5, TMCO1, TMED3, TMED5, TMED8, TMEM107, TMEM116, TMEM120A, TMEM126A, TMEM126B, TMEM144, TMEM151A, TMEM167B, TMEM203, TMEM205, TMEM218, TMEM219, TMEM232, TMEM25, TMEM254, TMEM263, TMEM41B, TMEM62, TMEM63C, TMEM69, TMEM87A, TMF1, TMLHE, TNFSF10, TNFSF13, TNIK, TNK1, TOM1L2, TOMM6, TOR2A, TPM1, TPRG1, TPRKB, TRAF2, TRAM1L1, TRAPPC3, TRAPPC8, TRIAP1, TRIM14, TRIM4, TRIM45, TRIM66, TRIP11, TRMT10A, TRMT10B, TRMT61B, TRNT1, TRPM7, TRUB1, TRUB2, TSC1, TSPAN1, TST, TTC14, TTC19, TTC21A, TTC32, TTC39C, TTC6, TTC8, TTLL5, TUFM, TUT1, TVP23B, TVP23C, TXN2, TXNDC11, TYSND1, TYW3, TYW5, UBA3, UBA5, UBE3A, UBR7, UBTD1, UBXN10, UBXN11, UBXN4, UBXN6, UBXN8, UHRF2, ULK4, UPF3A, UPRT, UQCRC1, UQCRC2, UROS, USP13, USP14, USP16, USP17L15, USP17L24, USP17L25, USP17L29, USP19, USP25, USP33, USP4, USP53, USP8, VAMP8, VEZT, VIPR2, VPS29, VPS37A, VPS37C, VPS8, VTI1B, VWA2, VWA3A, VWA8, WARS2, WASHC2C, WBP1, WBP1L, WBP4, WDR11, WDR19, WDR20, WDR31, WDR6, WDR73, WDR83, WDR83OS, WDR90, WDSUB1, WFDC2, WHAMM, XPA, XTBD1, YBEY, YIPF1, YPEL2, YPEL5, ZBTB26, ZBTB42, ZC3H14, ZC3H7A, ZCCHC10, ZCCHC4, ZCCHC9, ZCWPW2, ZDHHC16, ZDHHC6, ZFAND4, ZFAND6, ZFP14, ZFP69, ZFX, ZFY, ZFYVE1, ZFYVE19, ZG16B, ZKSCAN7, ZMPSTE24, ZMYND10, ZMYND12, ZNF100, ZNF169, ZNF177, ZNF182, ZNF189, ZNF197, ZNF20, ZNF214, ZNF221, ZNF226, ZNF234, ZNF25, ZNF268, ZNF284, ZNF30, ZNF32, ZNF326, ZNF33A, ZNF33B, ZNF345, ZNF37A, ZNF385A, ZNF410, ZNF429, ZNF45, ZNF485, ZNF491, ZNF497, ZNF510, ZNF516, ZNF518A, ZNF546, ZNF559, ZNF589, ZNF605, ZNF618, ZNF619, ZNF620, ZNF621, ZNF638, ZNF658, ZNF688, ZNF689, ZNF69, ZNF700, ZNF717, ZNF747, ZNF763, ZNF77, ZNF799, ZNF846, ZNF860, ZNF862, ZNF875, ZSWIM7, ZSWIM8, ZZZ3

Column: 41598_2020_69905_MOESM5_ESM.xlsx-3_1-Unnamed_4
Caption: MIR205HG and PCAT18 in both cohorts (R > 0.3 p-value < 0.05) (Supplementary data **3.1**)  Supplementary Data 3
Genes (386): ACADVL, ACP6, ACYP1, ADAM15, ADPRM, AGBL3, AHI1, AK9, ALAD, ALG14, ALPK1, AMOT, ANAPC4, ANGEL2, ANKRD12, ANKRD30A, ANKRD30B, ANO8, ARB2A, ARHGAP26, ARHGEF38, ARMC9, ARMCX2, ARMCX4, ARNT, ARSJ, ASB3, ASH1L, ATAT1, ATG4A, ATL3, ATP10A, ATP6V1D, ATR, ATXN3, BCAP29, BLZF1, BNIPL, BRD10, BROX, BSPRY, BTBD17, C19orf18, C19orf44, C1QTNF3, C1orf174, C20orf96, C4orf36, CAMTA1, CAP1, CAPN2, CAPN3, CATSPERB, CCDC14, CCDC159, CCDC28A, CCNL1, CD151, CD164, CDC73, CDK11A, CDK11B, CEP162, CEP350, CGGBP1, CHRD, CHTOP, CLK2, CLK4, CNFN, CNKSR1, CNOT6, COG5, COMMD10, COMMD9, COP1, CPT2, CREB3L4, CTC1, CUL9, CXCL14, CXXC1, CYP4A11, CYP4A22, CYP4X1, CYP4Z1, DALRD3, DCDC1, DDAH1, DHPS, DLG1, DMTF1, DNAH14, DNAH7, DNAJC22, DPM3, DRC11, DRC9, DTNB, DTYMK, DYNLT2B, ECD, EDRF1, EFHC1, EIF2B5, ELP3, ENOSF1, ENOX2, ENTPD2, EPS15, ERC1, ERMAP, ESPN, EXO5, EXOSC1, EXOSC10, FAM151B, FAM227A, FANCL, FANK1, FBXL4, FBXO16, FBXO42, FGGY, FHIP1B, FIRRM, FMO4, FNDC3B, FRA10AC1, FZD8, GABARAP, GAL3ST2, GATAD2B, GBA1, GFM1, GGPS1, GGT6, GMDS, GOLM1, GON4L, GORAB, GPATCH2L, GPC4, GPN2, GPR108, GSTCD, GSTT2, GSTT2B, GTF2A1, HAVCR1, HBS1L, HEBP2, HECTD3, HNRNPH1, HP1BP3, HPS5, HSD17B4, HSD17B7, IFT25, IGIP, IKBKB, INPP5B, JMJD1C, KDM4A, KEL, KHDC4, KIAA0753, KIAA0825, KLHL20, KLK14, KMT2C, KRTAP3-3, KRTAP5-6, L3HYPDH, LDB1, LEKR1, LHPP, LIMCH1, LMLN, LMO7, LRRC31, LRRC40, LTBP2, LYPD8, LYSMD1, MANSC4, MAP1LC3A, MAP3K6, MARK3, MBD4, MCM9, MCPH1, MDM4, MED23, MED31, MED6, MEN1, MIA3, MLH3, MMACHC, MOK, MRI1, MS4A14, MTF1, MTO1, MTRF1, MYCBP, MYO1C, NAPEPLD, NAT1, NBPF11, NBPF14, NBPF15, NBPF3, NBPF8, NDUFS2, NEK11, NFIA, NFYC, NIT1, NME7, NR2C2, NSL1, NUP42, ODF2L, OLFML2A, OMA1, OR9A2, PBRM1, PBX3, PDLIM5, PDZRN3, PEA15, PEX3, PEX7, PHYHD1, PIAS3, PIGM, PIH1D2, PILRB, PIP, PLAAT5, PLCE1, PLCL1, PLGLB1, PLGLB2, PLRG1, PMF1, PNISR, POGZ, POLB, POU5F1, PPIL2, PPOX, PPP3CB, PPP4R1, PRDM2, PRPF18, PRR16, PTEN, PTER, RAB3GAP2, RAC1, RALGAPA2, RALGPS2, RARS2, RASSF7, RBBP5, RBM25, RBM34, RDH13, REEP6, RGL2, RGS14, RING1, RO60, RPAIN, RPS12, RRM1, RUFY1, S100A1, S100PBP, SBF2, SCMH1, SCYL3, SDCCAG8, SEC16B, SEMA4B, SETMAR, SF3B1, SHMT1, SKIC3, SLC25A48, SLC33A1, SLC38A9, SLC66A1, SMPD4, SNAPIN, SORL1, SPRED2, SRCIN1, SRRM5, SSR2, STK11IP, STK36, STPG1, SUPT20H, SUPT7L, SWT1, TAF1A, TAS2R16, TBC1D19, TBC1D32, TBCE, TC2N, TCTN2, TEX9, THOC1, TIA1, TIGD6, TIPRL, TLCD2, TLE1, TMED10, TMEM107, TMEM161B, TMEM254, TMEM53, TMEM63C, TNFRSF11B, TNIK, TOE1, TP53BP2, TRAPPC12, TRAPPC14, TRIO, TRIP11, TRMT2B, TRPV1, TSEN15, TTC17, TTLL5, UBE2E3, UBXN11, UCHL5, UFC1, UGDH, ULK4, UNC5B, VAMP1, VAPA, VIPAS39, VPS45, VPS72, VTA1, VTI1A, WDR93, YIPF1, YLPM1, ZBED5, ZBTB17, ZBTB25, ZBTB37, ZBTB8A, ZC3H14, ZDHHC6, ZNF117, ZNF138, ZNF154, ZNF273, ZNF296, ZNF431, ZNF606, ZNF608, ZNF648, ZNF655, ZNF678, ZNF684, ZNF687, ZNF701, ZNF713, ZNF718, ZNF789, ZNF81, ZNF846, ZNRF2

Column: 41598_2020_69905_MOESM5_ESM.xlsx-3_1-Unnamed_8
Caption: MIR205HG and PCAT18 in both cohorts (R > 0.3 p-value < 0.05) (Supplementary data **3.1**)  Supplementary Data 3
Genes (865): AAMDC, ABCB8, ABHD1, ABL2, ACAD10, ACAD8, ACBD6, ACP6, ACSF2, ACTMAP, ACTR3B, ACTR3C, ADAM15, ADAM30, ADAMTSL5, ADSS2, AFF1, AFMID, AGBL3, AHCTF1, AHDC1, AIDA, AK2, AKAP8, ALDH9A1, ALG14, ALG8, ALG9, ALPK1, AMOT, ANAPC15, ANGEL2, ANKRD45, ANKS1B, ANO8, AP1S1, APBA3, APP, ARHGAP26, ARHGAP44, ARHGEF10, ARHGEF11, ARHGEF16, ARHGEF2, ARHGEF38, ARHGEF5, ARID1A, ARL17B, ARL6, ARMC10, ARMCX1, ARMCX2, ARMCX3, ARMCX6, ARMH1, ARNT, ARSJ, ARSK, ARV1, ASH1L, ATAD3C, ATAT1, ATF6, ATF7, ATP10A, ATP5MC2, ATPAF1, B4GALT3, BAIAP2L1, BARX2, BBLN, BCL6, BCL9, BCS1L, BIN3, BLZF1, BNIPL, BPHL, BPNT1, BROX, BTBD8, C10orf67, C19orf25, C19orf44, C1orf210, C1orf74, C2CD2L, C2CD4D, C4orf36, C5orf46, CACNA1F, CALCOCO1, CAMKK1, CAMKMT, CAPN2, CAPSL, CBLC, CC2D1A, CCDC120, CCDC122, CCDC159, CCDC7, CCL16, CCNK, CCSAP, CD109, CD151, CD46, CDC16, CDC42SE1, CDCP1, CDK20, CDON, CENATAC, CEP164, CHAD, CHAMP1, CHI3L2, CHST10, CHTOP, CIC, CISH, CITED4, CLBA1, CLDN12, CLDN7, CLEC5A, CLIC6, CLK2, CLPB, CLPSL1, CLYBL, CNFN, CNIH4, CNKSR1, CNOT12, CNOT7, CNTROB, COG2, COG7, COP1, COPS7B, CPSF4, CPSF7, CPT2, CREB3L4, CREG1, CRTC1, CRTC2, CSNK1G2, CSRNP3, CSTB, CSTF2, CSTPP1, CTF1, CTH, CYB5R5, CYP21A2, CYP2C8, CYP2J2, CYP2R1, CYP4F11, D2HGDH, DARS2, DCAF15, DCAF8, DCBLD2, DCPS, DCST2, DDAH1, DDX59, DECR2, DEDD, DELE1, DHDDS, DHPS, DIS3L2, DIXDC1, DNAH14, DNAJC16, DNAJC4, DOCK5, DPAGT1, DPF2, DPM3, DRC8, DSTYK, DTX3, DUSP19, DVL3, DXO, DYRK3, ECHDC2, EDEM3, EFNA1, EFNA4, EHHADH, EIF2B1, EIF2B4, EIF2D, ELOVL1, EMC1, ENDOV, ENSA, ENTPD2, ENTPD3, ENTREP3, EPHX2, EPRS1, EPS8L1, EPS8L2, ERCC2, ERI2, ERMAP, ESPN, EXOSC10, EXTL3, FADS3, FAF1, FAM131A, FAM185A, FAM193B, FAM20B, FANK1, FBLIM1, FBXL12, FBXO16, FBXO22, FBXO28, FDPS, FDXACB1, FGD3, FGF10, FH, FHIP1B, FHIP2B, FIRRM, FLAD1, FMO4, FMO5, FNDC3A, FOXL1, FTH1, FUT2, FZD3, GAB2, GABPB2, GADD45A, GALNT2, GATAD2B, GBA1, GFM1, GGPS1, GIGYF1, GIPC1, GJA1, GLIPR1L2, GLRX2, GLUL, GNPAT, GON4L, GORAB, GPALPP1, GPATCH4, GPBP1L1, GPHRA, GPHRB, GPR108, GPR149, GSTT2, GSTT2B, GTF2H4, GTF2IRD1, GTF3C2, GTPBP10, H3-3A, HADHB, HAX1, HCN3, HDAC8, HEATR1, HEATR5B, HECTD3, HFE, HGS, HINFP, HMBOX1, HMBS, HNRNPU, HOOK2, HOXA10, HOXA5, HOXA6, HOXA7, HOXA9, HSD11B1L, HSD3B7, HSF4, HUS1, HYI, IARS2, IDH3B, IFRD1, IFT172, IFT81, IFT88, IL17RB, IL1RAP, IMPA2, INO80E, INTS3, INTS6, INTS7, INTS9, IPO9, IRF2BP2, IRF6, ISG20L2, ITGB3, ITGB4, ITGB8, JTB, KANSL1, KBTBD3, KCNMB3, KCNQ3, KCNS3, KCTD1, KCTD2, KCTD21, KCTD3, KCTD9, KHDC4, KIAA0040, KIFAP3, KLF3, KLHDC9, KLHL12, KLHL20, KRT7, KRTAP5-7, KRTAP5-9, KRTCAP2, KRTCAP3, L3MBTL1, LAMB3, LAMC2, LAMTOR1, LAMTOR2, LDB1, LGALS8, LHPP, LLGL2, LMBR1L, LPP, LRGUK, LRIF1, LRIG1, LRIG2, LRRC37B, LRRC43, LRRC47, LRRC8A, LRTOMT, LRWD1, LYPLA2, LYPLAL1, LYRM1, LYSMD1, LZTS2, MAML3, MAP1LC3A, MAP3K6, MAPT, MAVS, MBD4, MBD6, MCCC1, MDM4, ME3, MED18, MED28, MEF2D, MEN1, METTL13, METTL25B, MIA3, MIIP, MINK1, MKNK2, MKRN2OS, MLLT10, MMACHC, MNMIP1, MOGS, MPV17, MR1, MRI1, MRPL24, MRPL37, MRPL38, MRPL4, MRPL9, MRPS14, MRPS21, MRRF, MSANTD2, MST1, MST1R, MSTO1, MTA1, MTARC2, MTF1, MTHFR, MTMR11, MTRF1, MTURN, MTX1, MUC1, MVB12A, MYCBPAP, MYO1C, NAA40, NAALADL2, NAPEPLD, NARS2, NBPF1, NBPF11, NBPF3, NCAPD3, NCSTN, NDUFA3, NDUFS2, NDUFV3, NEIL1, NEK6, NFIC, NFRKB, NFS1, NHLRC3, NHSL3, NIT1, NMBR, NME7, NOL3, NPEPPS, NPLOC4, NSL1, NSUN4, NSUN5, NTM, NTPCR, NUCKS1, NUMA1, NUP133, NUP214, NXF1, OAZ3, OBP2A, OBP2B, ODR4, OPN3, OR2A4, OR2A7, OR2W3, OR4K17, OR5AS1, OSBPL5, OSGEPL1, OTUB2, OTUD7B, PAFAH2, PAIP2B, PARP1, PAXX, PDZK1IP1, PEX11B, PEX19, PGBD2, PGPEP1, PGR, PHF11, PHPT1, PI4KB, PIAS3, PIGM, PIH1D2, PIP5K1A, PIP5K1C, PKN3, PLAGL2, PLCB3, PLCD3, PLCH2, PLD2, PLEK2, PLEKHA6, PLEKHH3, PLS1, PLXNA2, PMF1, PML, PMVK, PNPLA2, POGK, POGZ, POLE, POLG2, POLM, POLR3C, POLR3GL, POLRMT, POMGNT2, PPIH, PPME1, PPOX, PPP1R12B, PPP1R13B, PPP2CB, PPP2R2A, PPP2R5B, PPP4R4, PRCC, PRDM10, PRICKLE3, PRKAB1, PRKAB2, PRKACA, PROSER1, PRPF3, PRR12, PRR14, PRR15L, PRR23C, PRRG2, PRRT2, PSEN2, PSMB4, PSMD4, PSORS1C1, PTF1A, PTGS1, PTPN18, PTPN3, PUS3, PYCR2, PYGO2, RAB13, RAB24, RAB25, RAB3GAP2, RAB40B, RAB4A, RABGGTA, RABL2A, RALGPS2, RAP1GAP2, RBBP5, RBM34, RBM5, RBM8A, RC3H1, RCBTB1, RCOR3, RDH13, REEP6, REXO1, RHBDF1, RHBDL1, RHBDL2, RIN2, RIT1, RNASEL, RNF111, RNF187, RNF2, RNF214, RNF32, RNPEP, RO60, RORC, RPAP1, RPRD2, RPUSD3, RPUSD4, RRP15, RSAD1, RSRP1, RTKN, RUFY1, RUNX1, RUSC1, RWDD3, S100A13, SCAMP3, SCCPDH, SCGB2B2, SCMH1, SCNM1, SCYL3, SDCCAG8, SDE2, SDHC, SEC16B, SELENBP1, SEMA3E, SEMA4B, SENP8, SERINC2, SERPINA11, SETD4, SETDB1, SF3B4, SFSWAP, SFXN3, SGK2, SGSH, SH3BP5L, SH3RF2, SHC1, SHROOM3, SIAE, SIDT2, SKIDA1, SLC11A1, SLC12A9, SLC16A10, SLC25A29, SLC25A37, SLC25A44, SLC26A5, SLC27A1, SLC37A4, SLC39A1, SLC44A3, SLC44A4, SLC49A3, SLC5A6, SLC67A1, SLC7A2, SLC8B1, SMAD1, SMG7, SMG9, SMPD4, SMURF1, SMYD3, SNAP47, SNAPIN, SNRPE, SNX27, SOX12, SOX13, SOX9, SPA17, SPATA18, SPATA6, SPATA6L, SPDYE2, SPDYE2B, SPDYE5, SPDYE6, SPP1, SPPL2B, SRCAP, SRRM1, SSH3, SSR2, ST14, ST7, STEAP2, STEAP3, STH, STK11IP, STK36, STK39, STKLD1, STMN2, STPG1, STT3A, STX19, STX6, SUPT20H, SUPT7L, SUSD3, SWT1, SYNE4, TADA1, TAF1A, TAF5L, TAF6, TAGLN2, TANC1, TARS2, TBC1D19, TBC1D20, TBC1D3, TBC1D32, TBC1D3B, TBC1D3C, TBC1D3F, TBCE, TCTN2, TDRKH, TFB2M, TFR2, THBS3, THEM4, THOC1, THUMPD2, TIMP1, TIPRL, TIRAP, TJP3, TLCD2, TMC5, TMEM114, TMEM123, TMEM125, TMEM161A, TMEM177, TMEM234, TMEM39B, TMEM45B, TMEM53, TMEM63C, TMEM79, TMEM91, TOMM20, TOMM40L, TOR1AIP1, TOR1AIP2, TP53BP2, TRAPPC1, TRAPPC12, TRAPPC14, TRIM13, TRIM41, TRIM46, TRIM47, TRIP10, TRIP6, TRMT1L, TRMT9B, TRNAU1AP, TSACC, TSC1, TSEN15, TSPAN15, TSSK3, TSTD1, TTC13, TTC21A, TTC22, TTC4, TTLL4, TXNDC12, UAP1, UBAP2L, UBE2Q1, UBE3B, UBQLN4, UBXN11, UBXN8, UCHL5, UCN, UFC1, UHMK1, URGCP, USF1, USP19, USP21, UTP25, VAMP3, VAMP4, VEZF1, VKORC1, VMA22, VN1R3, VPS11, VPS26B, VPS37A, VPS45, VPS72, VWA1, VWA2, WASF2, WDPCP, WDR19, WDR26, WDR75, WDR83, WDR83OS, WDR91, WLS, YJU2B, YY1AP1, ZBED6, ZBTB18, ZBTB41, ZBTB7B, ZC3HC1, ZDHHC1, ZDHHC23, ZDHHC6, ZFAND2B, ZFHX2, ZFP2, ZFP36L1, ZFYVE21, ZMIZ2, ZMYM3, ZMYND10, ZMYND11, ZNF124, ZNF2, ZNF212, ZNF213, ZNF214, ZNF232, ZNF234, ZNF235, ZNF248, ZNF26, ZNF281, ZNF284, ZNF317, ZNF354C, ZNF362, ZNF385A, ZNF395, ZNF398, ZNF415, ZNF425, ZNF471, ZNF496, ZNF513, ZNF528, ZNF568, ZNF576, ZNF605, ZNF608, ZNF610, ZNF619, ZNF648, ZNF665, ZNF667, ZNF669, ZNF678, ZNF687, ZNF692, ZNF713, ZNF783, ZNF793, ZNF83, ZNF846, ZNF862, ZNHIT1, ZP3, ZSCAN20, ZSCAN22, ZSCAN25, ZW10, ZYG11B, ZZEF1
